Gene lists read by software from the paper's tables and supplementary files (Rummagene). Names were converted to human gene symbols, whatever the organism studied; row order is not kept.

Genes (21): ACSL6 CCDC13 CD302 CDK3 FAM187A GPR78 LUC7L2 NPIPB4 PATE2 PIK3CG RIMBP3B SCTR SLC9A3 TBC1D3C TMEM121 TOMM6 TYRP1 UCN2 UTP14C XKR9 ZC3H10
Column: 41392_2024_1791_MOESM1_ESM.pdf-4-gene_name

Genes (22): ADH1B ATP4A ATP6V1C2 DNASE1L3 FTCDNL1 GABRG3 GNAT3 GUCY2C HSPA6 IL22RA1 KRT6C MND1 OR10G4 OTOR PEAK3 PRR22 PRSS57 RNF133 SLC12A1 SLC25A48 TMEM100 TMPRSS12
Column: 41392_2024_1791_MOESM1_ESM.pdf-5-CCL3

Genes (27): ABHD12B ACAN CACNG1 CATSPER3 CDHR5 DMBT1 ENPP6 GRIN3A GSG1L GZMM HGF KIF19 MORN5 MYB NEUROG2 NPFFR1 NT5DC4 NWD2 OR2K2 OR56A1 OR56A5 OVOL2 PPP1R16B RTN4RL2 SACK1C SLC7A3 TRIM67
Column: 41392_2024_1791_MOESM1_ESM.pdf-6-LINC00634

Genes (29): ASB18 BTG4 CERS3 CLDN16 CLDN24 CRIPTO FAM209B IGFLR1 JAKMIP1 KCNC2 MFRP MYT1L OR2J1 OR4K17 PKD2L1 PLAAT5 PTGDR2 RPGRIP1 RSPH4A SEZ6 SLC13A5 SLC17A8 SLC6A5 TOMM20L TOX2 TRAPPC3L UGT1A10 VWA3B ZNF831
Column: 41392_2024_1791_MOESM1_ESM.pdf-7-PDZRN4

Paper: PMC10999445
